Paper: PMC11402803
Source: Rummagene, which extracts columns of genes from supplementary tables. Genes are given as human symbols even where the study used another organism, and not in the table's order.

Column: Table2.XLSX-Sheet1-Unnamed_1
Genes (264): CDK8, CEP104, CUL4B, PRDM13, KCNA4, TECR, NLGN4X, SCAPER, PGAP3, NONO, SMS, DPM3, PAK3, SLC6A17, GRIN2A, MEIS2, HEPACAM, IGBP1, INPP5E, ATP6AP2, TRIP12, PDE2A, KMT5B, FGFR2, ATP8A2, STAG1, PTPA, USP9X, NR4A2, NFIB, CNOT2, CUX1, GNB1, LARGE1, LINGO1, ACTL6B, HNRNPH2, WASHC4, INPP5K, CDK13, SOX3, IL1RAPL1, HIVEP2, SLC9A7, CRADD, TFE3, UBE2A, CA8, DYRK1A, CNNM2, ANK3, FAM50A, FTSJ1, HNRNPC, RPL10, CHD8, CASK, APC2, KPTN, ZDHHC9, CLTC, PPP3CA, ZMYM3, TNPO2, PIGF, SLC45A1, POMGNT1, KCNK4, METTL23, SOBP, HNMT, MTSS2, CSTF2, ZNF292, ELOVL4, OTUD6B, SETD5, ZBTB18, CAMK2B, NAA15, JARID2, FGF13, MID2, METTL5, USP27X, IARS1, SMARCA2, LMAN2L, CASP2, FKRP, NKAP, DLG3, MBD5, MED23, RPS6KA3, RTN4IP1, BCL11B, FKTN, FOXP1, TCF20, KIF11, NDST1, MED13L, TBL1XR1, TRIO, TANC2, ATRX, FGD1, POLR2A, HERC2, KCNQ5, FRMPD4, ATP2B1, ZC3H14, TSPAN7, NEMF, VLDLR, RORA, KDM5C, CIC, PAK1, ZMYND11, NUS1, TMEM94, TNIK, GLS, PRMT7, PGAP2, EDC3, PIGV, ZBTB11, FBXO31, CCNK, WDR11, NAA20, CNKSR2, DPP6, FMN2, ASCC3, RAB39B, RFX7, PHF8, DOCK3, DDX6, PUS7, ABCA2, KDM5B, SLITRK2, P4HTM, ASH1L, ABCC9, ATP1A1, BRPF1, ST3GAL3, GDI1, EPB41L1, ARX, KDM4B, FBXL3, HUWE1, DLG4, LINS1, SRRM2, GMPPA, TPR, MYT1L, MCM3AP, RAC1, TBR1, TTI2, IQSEC1, CRBN, SLC35A3, IQSEC2, AFF2, WDR81, PSMC3, CERT1, KIF4A, IMPA1, TRMT1, GNB5, YAP1, POMT2, LSS, PIDD1, DDX3X, SLC9A6, CAMK2A, NUDT2, MECP2, MED13, GLRA2, ZFX, STEEP1, TAF4, LGI3, EIF3F, SYP, NMNAT1, KIDINS220, CACNG2, FERRY3, ACSL4, TAF13, PRSS12, GABRA3, TAF1, UPF3B, GRIA3, PIGY, OGT, OPHN1, RSRC1, POMT1, NSUN6, PIGO, TUSC3, FBXO11, RBMX, ALG14, GMPPB, CAMK2G, SOX11, DIP2B, AP2M1, TAF2, PHF21A, CTCF, AUTS2, ELP2, KMT2B, SYN1, TMCO1, WIPI2, AHSG, NSUN2, GRIN2B, SETD2, SETBP1, TAOK1, CDH15, GRIA1, SRPX2, RUSC2, NEXMIF, CC2D1A, KLHL15, SETD1B, PDZD8, RAB5IF, SYNGAP1, ALKBH8, EEF1A2, MBOAT7, CNOT3, GRIK2, TLK2, TRAPPC9, BRWD3, ZNF711, THOC2, ZIC1, SET

Column: Table2.XLSX-Sheet2-Unnamed_1
Genes (20): FRMPD4, EPB41L1, FBXO11, TFE3, HNMT, KIDINS220, SETD1B, TRIO, SMARCA2, BRPF1, ZMYND11, CEP104, FOXP1, HERC2, KMT2B, TRMT1, SLC45A1, TAF1, ABCA2, ATP8A2
